Paper: PMC9345398 (part 4 of 14)
Gene lists read by software from the paper's tables and supplementary files (Rummagene). Names were converted to human gene symbols, whatever the organism studied; row order is not kept.

Column: CTM2-12-e886-s009.xlsx-Mink-Target_Gene
Genes (2308): SYTL2, EEPD1, GRID1, PLCL1, THUMPD2, ATXN7L2, AMOTL2, KLF5, NDUFB7, KCNMB4, APBB2, EIF4H, NRG1, FNDC3B, SLC24A3, SEMA5A, CAP1, JMJD1C, ABCA5, DNAJC21, ACTR1A, SORCS2, TUBA4A, DENND2B, SHISA5, TENM3, EGFL7, DOCK10, TRERF1, SERINC1, STYX, TRPS1, GSAP, MAPK4, FAM227A, BRINP3, LRP12, MYOF, IL34, KCNIP1, DNAJC2, ME3, TMEM178A, TMEM237, TRIM38, TBC1D7, AHI1, SHROOM3, FIGN, NTNG2, GSKIP, PBX3, TIAM1, DDX24, ANO4, RPL29, SCARA3, DOCK2, GRAMD1A, SNRPG, MAP3K5, GRM2, WASF1, RNF19A, MLIP, KLHL13, GDI1, EEIG1, CCT7, FBN1, CHTF18, NRIP3, UQCRC1, GUCY1A1, KLHL32, GAS7, TRPM3, POLR2C, RGS7, COX8A, KIF26B, CEP15, GLOD4, ATG7, KCNQ3, NLGN1, KLHL23, C3orf38, SLC8A2, ARL1, MPRIP, DLG5, ZFPM2, ZNF385B, SPATS2L, SLC24A4, USP6NL, TAF8, TNFRSF25, PTGES, MEA1, STIM2, MED19, ZSWIM4, RNF220, LRIG3, CPQ, PELI2, RIGI, SLC8A3, EBF4, GRIK4, SEPTIN7, MTSS1, TERF2IP, CPNE9, ZNF146, ACSS3, ARMH1, CNIH3, GOLGA7B, CMTM8, WDR19, GRIP2, MDFIC, NRG3, HINT3, DIXDC1, CYP4V2, OTOGL, MEF2A, BPGM, SPOCK1, TM2D3, ANKZF1, RER1, PGR, NPTXR, KIF13B, ANKRD44, LGI2, SEMA3D, PKP4, GABRB2, HSPB8, RCC1L, DOK5, MAML3, TSC22D1, PRTG, CYB561, SPHKAP, RGS2, TCERG1L, REPS2, DOT1L, CCDC178, XXYLT1, ME1, HS6ST1, FAAH, RBM20, TYROBP, NECAB2, TMTC2, ST3GAL4, CAV1, PEMT, NSD3, KALRN, PRKCA, TRAM1, ABHD3, THBS4, TTC21B, NET1, MOB2, ANXA11, WASF2, USF2, TRIM67, FASTKD2, RAD23A, AJAP1, CDYL, BLOC1S6, BMAL2, PLCXD3, PTPRA, DENND11, EIF1AD, PLPPR1, GALNT18, SMAP2, AGBL2, GLS2, KHDRBS2, PFN2, GPR22, C6orf120, AGMO, EEA1, GABARAPL2, LAMA2, UNC5C, SEPTIN6, SLC35G1, FRMD4B, FOXP1, IGSF3, GRM5, CSGALNACT1, CACNA1D, STXBP6, MATCAP1, LMO4, HAPSTR1, ARHGAP28, KLF12, BTBD8, TMEM163, SPCS2, CCDC43, BAZ2B, TTC28, PAMR1, POLR1A, CHGB, SSNA1, GRB14, ARHGAP42, CAVIN3, NELL2, TFDP2, PDGFD, PPM1H, SMYD3, CA12, MAN1A2, ABCD2, ABI2, PRDM1, GXYLT2, NR3C2, SYNGR1, GRM1, HMBS, EEIG2, BEND4, PDZD2, LDLR, PHKA2, PML, GPI, HHIP, MBP, CERKL, STARD4, OLFM2, NCOA7, NAF1, LPIN1, EXT1, TSPYL2, FMN2, EVA1C, SLC38A11, GRIK2, ENTREP1, PCSK5, DYNLL1, PPP4R4, ADAMTS16, ACOT8, RASGRP1, RTN4, EFNA5, GADD45G, CELSR2, ILDR2, ARL15, GPC6, OSTF1, STRBP, ARHGAP44, UACA, PROM1, MYH10, PLOD2, APLF, INPP4B, FRY, SPOCK3, DPY19L3, PPP1R14C, YPEL3, PHACTR1, AMOTL1, NR4A2, SLC35A5, RTN4R, EPN1, TMEM65, GRIA2, MERTK, MANBA, DUSP5, CLIP1, SEC24D, PCDH7, NDUFA8, NME2, STARD5, BDNF, ATP5PF, ABHD8, NRDE2, FOXN2, XKR6, CEP78, NYNRIN, CUX2, RPL27, SWAP70, ITGA9, INHBA, PTPRK, NETO2, TOLLIP, TMEM143, LPIN2, ZBTB17, ZFP36L1, NWD2, TPI1, MYL12B, METTL5, ALCAM, POLI, GRK5, DOCK4, ATP6V1F, PFDN2, ARHGEF6, IFITM10, DLC1, CRISPLD1, ANK1, ARHGAP10, GPR26, WWTR1, DIPK2A, TOP3B, DLG1, ATP2B4, COQ7, GATB, SLC22A23, TTLL5, NFIB, CHCHD3, ZSWIM5, ETV1, FMNL2, ARHGAP32, GSG1L, CBFA2T2, ZNF354C, RCAN2, NKAIN3, RIN2, XPR1, SZT2, NCAM2, NRXN3, BTG3, CACNG3, NOVA2, RGS10, TADA2B, DCC, CNPY3, FBXO34, SELENOK, LIFR, LRRC7, LRRC66, PPP1R1A, MAP2K4, KCNH7, TRAF5, TRPC6, XKR4, NKAIN2, TTI2, BICC1, OXCT1, BACH2, RYR3, PDIA4, NDUFA12, ARHGEF28, ARMC1, SERINC5, ABAT, SAMD5, MCF2, BMP6, MAGI2, SON, P3H2, FTCDNL1, TBC1D2, REEP3, PPFIBP1, CREM, SORCS3, PSMA8, SEMA3E, GALNT14, MED12L, MAPK7, KANK1, ST18, FOXN3, LSM5, NALF1, ECI2, ACTN4, SORCS1, SOX6, CDH13, ATP5F1B, POGK, PPP2R3A, HIRIP3, GPC4, RBP4, ADARB2, BACE2, SYNPR, GADD45B, RAC1, COX7A2L, RXFP1, ELP6, PPP2R1B, MT-CO3, HMBOX1, PIK3C3, TDRD7, SPRED1, ATP6V0C, LRRC8B, CHRAC1, PRIMPOL, PRXL2C, TIGAR, SEL1L3, IL1RAPL2, SEMA3A, TSPAN5, SRRD, LGR5, PLCB1, BBS7, IL1R1, TNFRSF21, PLPP5, YWHAB, PPM1E, NOP53, MOB1A, WWC1, GRIN3A, NECTIN3, ARPP21, IPCEF1, LIAS, UBE2M, ACTR2, MPPED1, MGAT5B, SPRED2, SOX5, SORBS1, TPCN1, DGKI, CFAP57, TSPAN13, FGD6, GPR176, YKT6, SLC2A9, MAT2A, GMDS, NR2F1, CKMT2, MCC, ADCY2, SFMBT2, CADPS2, TVP23C, SDK2, R3HDM1, THSD7B, DAPK1, KIF5C, PRKCZ, FBN2, RNF10, PCTP, PTPRN, CHN1, POLR2L, KDELR2, FRMPD4, EFNA1, RNF11, B3GLCT, WDR81, MPZL3, COL4A3, EYA1, KLHL36, AGAP1, NMNAT3, STRIP2, PTPN12, JDP2, SRGAP3, MGAT5, PRKG1, SLC39A11, ZYG11B, PDE3A, PCMT1, ETV5, TSHZ2, TMEM245, ADRA1B, COCH, CSMD3, RBFOX1, SNRPN, TCF4, STUM, DNAJB5, CNKSR3, BMPER, SUPT3H, ADAMTSL3, RALYL, CACNA1C, FNBP1L, ST6GALNAC5, PCDH17, MTRR, CASK, ABLIM3, MAMDC2, LARGE1, SLC25A21, RBM48, NFAT5, RBMS3, RABAC1, MEX3C, IKBKE, WARS1, MLF2, FAM13A, SMYD5, GSE1, CUX1, HIP1R, FGF7, CFAP95, MSI2, GABRA2, LUZP2, ACER3, PARP11, ACKR1, RASGEF1B, IL12RB2, SKAP1, FOSL2, CPEB4, KIT, EFEMP2, GULP1, PIP5K1B, EYA2, MRPL35, TRIM27, RADIL, NPLOC4, RHOF, TMEFF2, OSTM1, SHISA9, UNC13C, RHOBTB1, DLG2, LYPD1, SH3GL3, SGK1, LYST, ARRDC3, TESC, EMC7, ROR1, EPHA5, RORA, C2orf68, DSEL, PTOV1, KCNH5, CPNE8, TGFB3, EGR1, FBXO10, PPP3CA, HSP90B1, GABRA5, NFIC, ENTREP2, MTMR14, CTNNA2, ELOVL5, LIN28B, MICOS10, PCSK2, GRID2, SPARCL1, FIBP, ACSS1, RFTN1, ID1, TGIF2-RAB5IF, LRMDA, PPP2R2B, ADGRV1, TUBA1A, GPT, OSBPL1A, PRKD1, TOX2, ATP7B, SHC4, EPHA7, PPP1R9A, MEIS1, MOB3B, CCDC85A, TACR1, KIF6, ELAVL4, RGS20, TRHDE, CCDC146, ELMO1, CORIN, GABRG1, BCL2L11, PLCL2, PRSS12, CA10, MSRB3, PPP1R11, SDF2L1, ARF5, RAB15, SLC22A15, SEC14L5, DNAJB6, BRINP1, GPAT4, NUAK1, CABLES1, MTCH1, PELI1, NCAM1, TPT1, HS3ST2, NMNAT2, DPYSL2, FAM107B, PAWR, RNF41, RPL7L1, CACNA1H, GARNL3, PSD2, CDH19, PLS3, MCAM, ZSWIM6, MYOCD, PDE10A, MACROH2A2, SYNPO, SH3PXD2A, CDKN2B, PTPN14, ZNF831, ARPP19, STK36, KLHL2, ARHGAP20, PGK1, THY1, ICAM5, RGS17, EML1, FBXO17, CCK, CYP7B1, RASL11B, SAP18, RXFP2, CCBE1, MED13L, PIGT, SGSH, UBA52, UBL3, PARK7, DACH1, HMGCR, KCNT2, ARID1B, ZNF804A, AP1S1, NRXN2, NELL1, ARSL, JAKMIP2, TRAF6, RIMBP2, SULF1, ELMOD1, ATP8A2, EFR3A, RPLP1, SEZ6L, MGLL, GLI3, CREB5, ARHGAP24, RGS22, TTR, RAB11A, TMED4, RHEB, PCP4, GLIPR1, STAMBPL1, ITM2C, TXNDC5, ABCG2, SEMA6D, FARP1, NR1H2, CTNND1, HEY1, ACE, TRAPPC9, INTS6, NOL4L, RNH1, IL1RAP, RAB31, AMMECR1, PHKB, ADRM1, ZNF483, PTK7, EEF1A2, ARHGAP22, ADD3, FOXP2, MVB12A, PDLIM3, GNE, ELAC1, TMTC1, KCNK13, ATP10A, SMAD3, NHSL2, ADCY8, EEF2, KLHDC9, ANO6, SLC20A1, GLCE, PSENEN, SCN1A, CELF2, AVPR1A, ARHGEF11, PPP1R3F, MT-CO2, TOM1L1, SNX9, WDR17, EIF4G1, MID1, ZNF385D, B4GAT1, RIC8A, MEGF11, CDIPT, SSBP2, ZBTB16, ISOC1, CHST8, SASH1, CACHD1, CALM2, PKN1, CTTNBP2, PSMB6, AASS, NDST4, ZMAT5, CPM, PCED1A, SYNRG, RASA1, PSMD2, FGFR1, PELP1, CSMD2, ANXA6, RALB, SLC35A2, BCL2A1, GABRA4, EIF4A2, DSCAM, ANGPT4, CHST9, SIAH1, COX4I1, TMEM117, NCOA3, OSBPL3, HOPX, EIF1, CD14, ZDHHC21, STK25, PTK2B, TULP4, MAGED1, FUT8, SETBP1, FUS, SLC25A23, DXO, CCN1, SLC39A3, TGFB2, SGCD, PLP1, QKI, DEPTOR, ASL, CHD7, PLXDC2, AHSP, TRIM36, ATL1, SPOCD1, PTK2, ACOT12, LHFPL2, NINJ1, TSR3, PRKCB, PHAX, LEF1, VTI1A, GNAL, CDH2, PLEKHH2, MRPS7, CAST, ITGAV, HFM1, CHST11, PER1, SLC25A38, NAALADL2, B3GAT2, SYN2, TMEM219, RPS6KA2, LRP1B, KLHDC8B, NEK7, ZDBF2, DPY19L1, SNTB2, APPL2, AUTS2, CORO1A, PTEN, RAB3GAP2, NFE2L2, SNCA, PSMA7, HPSE2, ACVR1, MAL2, AFDN, SLC35F1, FLT1, TBC1D4, ATP2A2, HS3ST5, RAPGEF5, HEMK1, DOCK9, PLEKHA2, RPH3A, PRKAG2, PRUNE2, TIPE3, ANO5, OTUD7B, ZFHX4, LSAMP, RPL8, SYT1, PHIP, SH2B3, SLC30A6, GRIA1, PSAP, EPHA6, CNTN1, CHST15, SECISBP2L, MB21D2, EXOC2, ROMO1, RTN4RL2, LIMA1, RUNX2, TOX3, TMEM59L, ADH5, PDE1A, RNF207, POP5, IQCJ, FEM1C, DOCK3, GRIK3, CELF1, NPTX2, WWC2, VWA5A, PTPRM, APCDD1, PDZRN3, GALNT17, TLE4, MFAP3L, GOLIM4, ITGB1, GRM7, UTP25, C1QL3, TYRO3, RAB37, CDH9, PPDPF, ZNF583, CDKL1, P4HA1, RPL14, UBE2E3, STARD13, ASAP1, ADGRG6, NAALAD2, CYYR1, SNTG1, TTC39C, QDPR, SGCG, CNKSR2, PLXDC1, STXBP5, MDH2, IFI44, LPP, BARX2, DIAPH3, AK5, ARAP2, TMEM223, GREB1L, GABRG3, MAPK3, SLIT3, HECTD2, GCFC2, MRPL55, WWOX, FSTL4, WASL, GAB2, HTR4, METTL22, SCAMP5, USP3, CCT6B, TTC7B, KCNIP3, STXBP5L, S100A16, ASPH, ZEB2, BCAS1, JUP, NBEA, SYNE1, PDE4D, SAMD12, SLC35D1, SNTB1, PEA15, CTNND2, UST, PTPRD, RABGAP1L, GHR, ABHD4, DOCK1, MFHAS1, STT3B, CDC40, CCDC3, KIRREL3, ST6GALNAC3, MPPED2, FHOD3, AGBL1, SLC2A13, PLD5, OTUB1, CLPS, ADISSP, MT-ND2, ACADL, MTCL1, DCTPP1, MIER3, LIMCH1, LAPTM4A, ATP1B1, ENPP2, TSLIG3C, C8orf34, GATAD1, TUBB2A, CAMK1G, CEP112, P4HA2, KCNB2, EPHA4, CCDC85B, IGFBP7, RAB27A, INTS5, ASXL3, CLP1, ACOXL, HNF4G, PRKCG, DAAM1, WDFY4, ROBO1, NUDT15, FAM241A, ZFHX3, SIPA1L1, FEZ2, SYNPO2, TMEM178B, ZDHHC2, KCND2, THSD4, KLF7, DUSP8, GAREM1, SRPK1, VWC2, ENO1, GRM4, SATB1, STUB1, KLF6, BCL2, PLCB4, CHGA, SIK2, NDUFS7, MARCHF9, ADCYAP1, PID1, AIFM3, ERG, DGKB, HNRNPLL, SERPINE2, BICD1, TF, CEP83, CHRNE, LRRTM4, LRFN5, MAP2K1, FHDC1, FBXW7, CMBL, EGR2, TMEM131L, LEMD2, UXT, COL5A2, DDHD1, ZC3H4, ADAMTS2, CCDC15, HERC1, EPN2, SVOP, PREP, ADGRL3, TGFBR2, ATP6V0A1, MYO1E, CSMD1, NAA10, LAMA3, TMEM196, GAB3, NPY, SATB2, FADS3, RNF144A, ARMH4, GTPBP6, POLR3F, SUB1, VEGFC, NRN1, ITPR2, GRIA4, CTSB, UBASH3B, FREM1, KCNN2, SEMA6A, RPUSD1, PARVB, KIZ, EPHX4, CHAC1, HTR6, SYNJ1, PIK3AP1, FPGT, MRPS6, BTBD9, SSBP1, KCNK1, DPYSL3, CCDC136, TUT4, NOL4, TBC1D10A, RSAD2, SLC22A17, IFI27L2, SHC3, STOX2, SBF2, LRRC14, RIMS1, SEH1L, ELOF1, ADARB1, RGS8, RWDD2A, SMIM18, FABP7, AP2A1, DPP4, ANKRD6, ANKRD28, IQGAP1, DPP10, PAK3, CACNB2, KLHL1, ALG3, USP11, CRIM1, FBXL17, BCL11B, PPARG, RNASEK, RHOQ, TMEM120B, EPB41L4B, C21orf91, TENM4, MITF, CYTH3, DTX4, CTNNAL1, B4GALT2, RASSF3, DBP, AATF, FBXL2, WDR6, SYNJ2, DCAF6, CHAC2, AGFG1, STMN3, VCF1, SMARCA2, ITGA8, SH3BGRL3, BASP1, UGT8, NQO2, SIK3, CPEB2, LIN7A, USP25, CA4, FBXO4, PLPPR3, CMTM6, GABRG2, DLD, SLIT2, BRSK1, KSR2, C1GALT1, CHODL, SLC49A4, PTPRT, TWNK, FGGY, TCEA2, EIF1B, LAMC1, KCNAB1, SLC25A13, GPR162, ARHGAP23, VGF, MYO5C, PTPRB, FOS, PRDM5, ZNF354B, PRDX2, SMG9, CDH20, NLK, HIVEP3, SCAI, FAU, KCTD6, RGL1, PMEPA1, ELOVL7, NCKAP1, ADGRA1, RYR2, FOLH1, PPRC1, SSH2, DENND2C, PSME1, NDST3, TRIM9, EXOSC5, GRM8, ZNF532, COMMD3, SLC26A4, HERPUD1, PHPT1, FAM161A, RASSF4, CKB, IDH2, GID4, CAMK2G, F11R, TLN2, BMP5, FANCC, CCDC50, TNIK, ZFAND6, ATP2C1, NKIRAS1, NXPH2, TMEM51, BNIP3, SGPP2, AP2S1, PRMT1, LRRC4C, AFF2, PPP2CB, BCL2L12, TCF12, AUH, PCDH15, DCHS2, MYH9, TARS3, TLK1, DKK2, STOML2, GPCPD1, MAML2, LHPP, HDAC3, LPCAT4, CDH7, DENND10, TRPV2, PDE8A, TAFA2, ADAM22, JAM3, HDIP1, STAT4, ADAMTS9, APLP1, SIDT1, TAGLN3, GRIN2D, CRYM, ADAMTS17, CPED1, ADRA1A, JOSD1, MEF2C, CDK17, COPE, VRK2, MAP7D1, SNU13, HMOX2, PDE7B, TPMT, WIPF3, NETO1, RASSF8, SULF2, NRXN1, ALDOC, MTHFD1L, NBL1, PREX2, EPB41L2, RETREG1, ZMAT4, MDH1, AOPEP, MT-ND1, LZTFL1, PSEN2, GADL1, GLIS3, RIPOR2, KHDC4, MAMLD1, RAB9B, DLGAP1, PGAP2, KIAA1217, CDKL4, FRAS1, DNAJC1, MAF1, PPA1, SPON1, EPHA3, TRAPPC6A, CACNG2, DZIP3, MMAB, THRB, SPIDR, GNG2, C1orf52, BCAR3, VPS37B, SLC1A2, EMC10, TSPAN2, TMEM26, RARB, MRPL52, SLC9A7, KLHL5, KANK3, WHAMM, KCNC2, SOBP, FSCN1, PRELID2, GPR158, BNIPL, RASAL2, CDH8, VSTM2A, PFKFB4, CTDNEP1, PTPRQ, PDE5A, NCALD, MRPS26, TNFAIP8, CDK2AP2, TPD52L1, CLTA, MOSPD1, KHDRBS3, PCDH9, ZNF16, GRM3, CDR2L, CDC37, KCTD8, TRMO, TIMM10, URGCP, RNMT, OLFM1, PDE9A, VASH2, AKAP13, VAV3, CACNA2D3, MT-CO1, GAP43, PRMT8, SLC25A4, ADAMTSL1, AK3, PARD3, SLC7A14, R3HDM2, PDCL3, MPP7, BEX5, PLXNA2, SCN7A, UNC5D, SLCO3A1, ANO3, THRA, CYLD, ADAMTS6, KLF3, PLEKHA7, HGF, PDE12, TMEM147, PEF1, PNPLA1, HECW1, PPP1CC, SYT9, METTL26, HS6ST2, MYDGF, CADPS, SSPN, RASD1, DNAAF11, TUBB4B, CERS6, CEL, NAV3, SLC16A9, MOSPD2, SRSF9, MFAP1, EPHX1, USH2A, DYNC1H1, LAPTM4B, PENK, ACADS, TIPARP, GLMN, ALDH1A2, FILIP1L, GRHL1, SERGEF, SUGCT, SNX2, SLC35F3, DKK3, GABRB3, FSTL5, SAMHD1, RPS6KA3, PHLPP1, ANK2, CCKBR, CACNB3, ONECUT1, MAP1LC3A, CDK6, LRRC74A, PRKAR2B, AFAP1, MEGF10, HK1, DLST, SERF2, CAMK2A, GNB2, RADX, TRABD2B, AARS1, CCDC106, ABTB2, PLXNC1, GPHN, RAPGEF2, CPE, EPB41, MISP3, RETREG2, GLT8D1, CHL1, ATP2B1, TESPA1, STK40, DAB2, IDH3A, MRAS, PRKAR1B, MYO9B, BCAT1, PCSK1, SARAF, MT-ND3, DSCAML1, GOLM1, ZNF513, DYNC1I1, UBL5, CBLB, COLGALT2, P4HB, DYRK3, DAB1, NRCAM, WDR83OS, THBS1, AGPAT5, ROCK2, ARHGDIG, GET4, STS, GAS2, TOP6BL, DHX34, COX5A, ACSS2, MAN1C1, ACVR2A, CCSER1, METAP1, GRIN2B, DGKH, HTR2C, SCN3A, CLASP1, MAP3K13, TMEM54, FOSB, OPRK1, ANKS6, LPGAT1, SMC1A, SH3RF3, SLC26A7, APP, MOXD1, ASCL1, MARCHF1, LAMB1, MCF2L2, MTMR12, LDLRAD4, PHACTR2, TBC1D22A, RRM2B, PPP1R15B, PLPPR4, SPATA6, GOT1, ZNF462, SLC4A7, SELENOW, JARID2, LIMS2, INTS12, VWC2L, C10orf67, SIPA1L2, EHBP1, SEC61G, ATXN7L3B, CDH10, ZNF215, ACTN1, MAPK10, PLA2G4A, PRKRIP1, GRIN2A, RTKN, CAP2, PTPRG, KLHL29, DENND1B, COPS6, EOGT, CD47, TET3, GPM6A, TOX, PEX5L, NR4A1, TTC6, PIGA, OPCML, PCSK6, FAIM2, PPP2CA, DNAJB1, KAZN, NAV2, STMN1, HCRTR2, DGKA, NOSTRIN, ST6GAL2, ALK, ERC2, ADGRA3, PPP2R1A, YPEL4, RUNDC3A, PARM1, CKS1B, CRTAC1, ATP6V1C1, ADORA1, MDGA2, PLPPR5, KCNV1, SNAP25, LONRF1, ACAP2, CRYAB, MEIS2, DGKG, CTSO, ADAM11, NXPH1, HYCC1, MRPS16, ADAM23, GALNT7, ESRRG, KCTD16, RGS6, PIP4K2A, JAM2, FAM171A1, GRK3, PRR22, ADAMTS19, DCLK2, OPRD1, DUT, AGRN, LRRK2, ELAVL2, ST8SIA4, PCDH10, DNAH3, INSR, EFR3B, VANGL1, AFF3, YES1, TMEM108, HOMER1, FRMD4A, CACNA1E, GTF3C1, HINT1, ERBB4, ROBO2, GABRB1, CCNE1, ANTXR2, CCDC112, PHYHIPL, NTNG1, RSPO3, GRIA3, SLC24A2, CILK1, ANGEL1, PIEZO2, ATP1A1, MBNL1, SH3RF2, ADAM28, MAN1A1, PAPSS2, SCMH1, ISCU, XRCC4, BEX4, WWC3, SLC9A9, DYSF, OGFRL1, PODXL2, HIP1, NPAS3, ERBB3, OGFOD3, HHAT, BTAF1, PLK2, BAIAP2, SLC13A1, ETV6, RNF208, PIK3R1, PDZD11, FHIT, FEZF2, NUP210L, MYB, SLC17A6, MMP16, COL11A1, MCTP1, SNX5, NFIA, PREX1, LAMTOR2, RAP1GDS1, MARCHF4, PRR16, SLC38A1, PTPRO, ABCB1, LRRTM3, PLXNA4, RAB3C, GNB1, WLS, KCNIP4, PTGER3, FMN1, PCSK7, EXOC4, ACOT7, SV2C, USP31, TMEM45B, PLCXD2, HACD2, MAP7, HS6ST3, DNM3, PSIP1, D2HGDH, MAP4K5, PALMD, CATSPERZ, SH3GL2, CNTN5, CEMIP2, IGSF11, PRKCE, GLCCI1, CALN1, PPARGC1A, LYSMD2, FYTTD1, VSIG2, HTR2A, CDH18, FILIP1, SHISA2, MSANTD3-TMEFF1, NDUFAF3, EIF1AX, GADD45A, CCDC88C, KIF20B, ZDHHC14, TOMM22, GTF2H4, RAPGEF4, SLC29A4, UBE2S, TMEM132A, KAT2B, BCL11A, CLTC, PGD, PLD3, CNTNAP5, KIF9, CNTN6, SUCLG2, FAT1, IGSF8, GALNT10, TRPC5, PSMD8, EDIL3, SLC39A10, SERINC3, BCR, CHPF, L3MBTL4, GRINA, DLGAP2, GTPBP10, GABRA1, WASF3, GRIP1, RBSN, OAZ2, PRADC1, ATP6V0B, MKX, ATP6AP1, KCNMA1, PTN, CAMK1D, EML6, COBLL1, C18orf54, CLCN7, SLC4A10, ERH, PUS3, SPINT2, SLC7A4, CST6, LRIG1, PTPRZ1, TLE1, MALSU1, PDCD2, PRAG1, PARP8, ATP6V0E2, STOX1, ST6GAL1, WFS1, RGS4, TMSB10, NCDN, FAM135B, TLL1, ZNF45, SAMD4A, CPEB3, AKT3, GALNT13, NAPA, IFIH1, IFRD1, INTU, HSPA8, GATM, PKIB, COX16, ARPC5, DNAH8, CDON, LMO7, METTL21A, ZNF622, TRPC4, CLMP, GPC5, TMEM209, TOR2A, RNF144B, RFESD, NEBL, SYT4, VCAN, NEO1, BLTP1, GINM1, CADM1, SYT6, FMC1, CERK, RAP1GAP, CRY1, SLC9A5, BTG2, SLC6A7, SNX29, GABARAPL1, SLC1A1, RGS9, ANK3, P4HA3, CCDC92, DFFA, NRP1, SESN2, RARRES2, ADK, SOD1, DPYD, GCNT2, KCNH8, ZNF804B, SH3RF1, CHCHD10, LRRC1, GAS6, CHAMP1, GFOD1, STK3, BICDL1, SCG2, OPRM1, ITGB8, SLC18B1, COBL, ZEB1, FAM20A, NYAP2, FAT4, FN3K, ERCC1, CSE1L, TANC2, OSBPL10, MYO16, IQGAP2, SHISA6, ZFP36L2, RPS10-NUDT3, SFXN4, SEC23B, PSMB3, KLRG1, SRGAP1, MYO6, MRNIP, SLC46A1, NR4A3, ELL, CRLF3, GCLC, FAM234B, EFEMP1, TMEM214, NAXE, PAM, KIFAP3, FGF10, OLFM3, EFCAB13, RAI14, NTRK2, SLC35F4, NOS1AP, SLC44A1, SLC40A1, KCNJ3, RRAGB, MAGI1, CHRNA7, CAMK4, CADM2, PIBF1, RASGRF2, EFHD2, CAMK2D, YTHDF2, USF1, RIPPLY2, SRRM4, LRPAP1, GAL3ST1, CATSPERG, ADAMTS3, SEMA5B, TENM2, GPR137C, PDGFC, PIAS4, TOMM20, LRRK1, ZNF608, SLC8A1, POU6F2, GUCY1A2, FAP, FGF12, SEC14L4, PRKACB, SH3BGRL2, SIAH3, COL25A1, RIMS2, UBE2E2, ENOX1, GEMIN5, TPD52L2, PXDNL, CYTH1, PPFIA2, SNX7, PBX4, FAM184B, GLIS1, CDK14, LNX1, WDR31, MT-CYB, STAC2, PPP1CB, LHFPL6, SVEP1, ELL2, ADGRB3, RUFY1, NTRK3, CRYGS, ZNF75D, FAT3, TENM1, MED21, COL9A1, BHLHE41, ACTR8, GDPD5, SERPINB11, RAVER2, RNPC3, SLC16A10, SCN11A, ADGRL2, KCNK2, NDUFA6, MED18, ZSCAN16, IVD, CNTNAP2, RBMS1, RTKN2, SNX18, ASAP2, TRIR, LRRC49, PEG3, ZNF521, SASS6, HDAC9, LINGO1, RFX3, FAM124A, MSANTD2, MAPK14, TRAF4, MYO1D, GSN, ST3GAL6, CAMK2N1, DTNA, PDS5B, KIF13A, KCTD1, SEMA4F, SDC2, XYLT1, PGM2L1, CNTN3, DPP6, COPS5, MAGI3, PLEKHA5, DOK6, DIP2A, CD81, HDHD5, KBTBD2, ELOB, TSHZ3, AAK1, ARHGAP26, FOCAD, PDE7A, CACNA2D1, SLC22A4, GRIK1, SLC2A12, ARL9, SSBP4, POLR1C, PPM1L, UMAD1, ARFGEF3, ATP8A1, NAPRT, FXYD6, DNER, COL24A1, RBFOX2, SRI, PNPLA8, MAU2, ZNF23, PTPN6, GALNT16, ACTN2, MALT1, RPS6KA5, CDH11, ATP6V0D1, CLSTN2, ARHGEF3, TCF7L2, HSPA5, NOX4, ZKSCAN5, RIC1, NTM, COL19A1, CCDC107, RERG, GLRA2, TUBB4A, MYO1B, PTPRR, SLC4A4, EPHB1, LRP1, ZNF484, SDK1, ANKFN1, CTSS, B4GALNT3, C5, DMD, ARHGAP18, PACS1, RUNX1T1, CD109, RORB, POLD2, INTS14, PBX1, SLC25A3, CYFIP1, PDE1C, TMTC4, TULP3, HBEGF, DCLK1, MAN2A1, ATP6V0A2, MAP1B, PRKG2, FRMD5, SPP1, NUP35, NEGR1, WDR46, CDIP1, REPS1, DCX, TPM3, AMFR, ACOT9, NRGN, ARHGEF26, CARMIL1, SLC12A8, YWHAH, MYRFL, TOGARAM2, CLU, THSD7A, SYT10, PDE1B, SLIT1, DENND2A, CCDC6, SCN9A, SERPINI1, TPGS1, EIF5, ID2, FAM13C, UFC1, MIEN1, CPNE4, IKBKB, PLCH1, JSRP1, TTC39B, MT-ND4, ASTN2, PTPN1, ACVR1C, CTNNA1, SMS, PDLIM5, RDM1, SLC60A2, KYNU, UFSP1, CHSY3, RNF150, POLM, SOAT1, CCDC175, EGLN3, CALY, GCDH, NSG2, RIOK2, MBOAT7, SLC7A8, LMO3, PAFAH1B2, COL14A1, ZNF839, SCUBE1, CCN3, FAM135A, NREP, JUN, MINDY2, ASIC2, ST8SIA1, TUSC3, PRCC, PDE4B, IL31RA, KCNQ5, SH3PXD2B, GAB1, SORBS2, IGSF21, SYT17, OCIAD2, IFT57, STMN2, STXBP4, OXR1, RUBCN, LAMTOR1, SYNGR3, AGBL3, FRMD6, PAPPA2, PSMB5, RIT2, ZNF704, SYN3

Column: CTM2-12-e886-s009.xlsx-Pig-Regulatory_Gene
Genes (312): ZNF354B, MITF, USF3, ZNF566, ARID5B, LCOR, YY1, RORA, MGA, ZNF407, CUX2, ARID4B, TOX, RUNX2, PKNOX2, BMAL2, ZNF462, HOMEZ, PRDM5, ZNF366, CREB1, ARID1A, ZNF383, ZNF532, FOXN2, HSF2, NFYA, RLF, ZNF711, MAX, L3MBTL3, MEF2C, ZBTB18, ZNF827, ZBTB8A, IKZF5, NFYC, DMTF1, NCOR1, GABPA, HMGB1, CREBRF, FOXN3, ZFPM2, SMARCC2, CREB5, ARID4A, PRRX1, ZNF385B, MEIS2, POU3F2, NFIB, SMARCC1, PKNOX1, MTA3, ZNF644, NFE2L1, EGR1, NCOR2, ZHX1, XBP1, CTCF, NPAS3, ZBTB41, TCF12, CREM, HIF1A, LRRFIP1, ZNF845, ZBTB10, BBX, CSDE1, BMAL1, THRA, GATAD2B, HIVEP1, IKZF2, ZNF664, GPBP1L1, BAZ2A, PIAS2, POU2F1, PIAS1, RBPJ, DEAF1, ZNF292, ETV1, MYEF2, BACH1, ZFHX4, NME2, NEUROD2, ZNF410, TOX3, ZBTB20, LRRFIP2, FOXP1, KLF7, ID2, ZNF280B, FOXO3, RARB, NR3C1, NFATC3, PRDM10, AHCTF1, AFF4, MKX, AHR, CAMTA1, NFXL1, CLOCK, ZNF672, UBTF, MYT1L, ZNF512B, BCL11A, ZFP30, GPBP1, TULP4, ZNF782, RCOR1, ADNP, MIER1, CEBPG, ZNF569, ZNF710, TEAD1, ZNF133, ZHX3, PGR, FOXJ3, ZNF268, SOX5, TAX1BP1, SOX6, TCF25, ZNF568, ZNF652, MTA1, ADNP2, LHX2, SP3, ZNF667, ARID1B, ETV5, OSR1, IRF2, KMT2C, MBD2, PURG, ATF4, ZNF704, SFPQ, CNBP, ZNF671, ZNF484, CAMTA2, ZNF438, ZNF800, ZNF609, BAZ2B, RERE, NR2F1, SETDB2, CARF, PBX1, HLF, CDC5L, ZNF341, ELF2, PEG3, ZNF12, NFIA, SP4, SMAD2, PBRM1, SNAPC4, NPAS2, XPA, ATF6, MYSM1, NR2C2, SREBF2, PBX3, MEF2D, ZNF146, ZFP90, ZFP69B, LCORL, TUB, HIVEP2, ZNF496, ZFY, CUX1, STAT5B, TERF1, ZNF207, ZFP64, NFKB1, SMARCAL1, ZNF326, ZBTB44, ZNF706, E2F5, ZBTB38, NFX1, BACH2, ARNT2, ETV6, MYNN, HMBOX1, MXD1, AFF1, SMARCE1, GLIS3, ZBTB25, REST, ZBTB11, TSC22D4, ZBTB35, TFCP2, CCDC88A, DNAJC1, PAXBP1, KLF12, AFF2, ESR1, SMAD5, ZNF362, KLF9, RFX7, POU3F3, L3MBTL4, AEBP2, BCLAF1, FOXO1, TRERF1, ZNF423, GTF2I, MLLT10, CPEB1, MEF2A, RORB, STAT1, SMARCA1, TSC22D1, ZNF583, NR6A1, SETBP1, GCFC2, SON, ZBTB26, PMS1, HMG20A, MXI1, ZNF24, ZBTB16, ZNF280C, SMAD4, CSRNP3, NR1D2, TSC22D3, ZNF25, ZBTB47, HBP1, TERF2, ZNF461, ESRRG, NFIX, ZNF239, ZNF507, THRB, TCF4, TMF1, PRDM4, GABPB2, ZNF654, KIAA1549, RFX3, ZNF169, E2F3, TBR1, JARID2, NCOA1, NFAT5, NR3C2, NRF1, GABPB1, ZNF148, ZBTB40, ZBTB7C, TSC22D2, ZGPAT, TADA2A, STAT3, MIS18BP1, NR2C1, ZEB2, ARID2, ATF2, ZNF277, TET2, SMAD9, ZNF260, TRPS1, RCOR3, SATB2, UBP1, TFDP2, SATB1, JAZF1

Column: CTM2-12-e886-s009.xlsx-Turtle-Regulatory_Gene
Genes (173): ZNF423, UBTF, FOXP1, ZBED6, ZBTB16, PHB1, MYCN, EGR4, TBR1, SFPQ, YBX1, SSRP1, GPBP1, ZNF385B, JUNB, FEZF2, MYSM1, FOXG1, ZNF608, DNAJC2, LHX9, CLOCK, TAX1BP1, RORB, FOSB, ZFHX4, FOXO3, CSRNP1, ZNF652, CAMTA1, POU2F1, MEF2A, ZNF831, HMGB3, THYN1, NFAT5, MYT1, EMX1, SOX11, NFYC, ZBTB18, GATAD2B, ZBTB20, ST18, FOSL2, ASCL1, CSDE1, TSHZ2, ZMIZ1, JUN, NCOR2, E4F1, PKNOX1, NFIA, RORA, NPAS4, POU3F2, ATF3, SMARCA1, CNBP, PBX3, HMGB1, GABPA, TULP3, SON, CREBZF, NFIB, EGR3, KLF4, BCL11A, TMF1, ADNP2, TFAM, CREBL2, SOX4, EGR1, KLF12, HMGB2, BMAL2, FOXJ2, ZNF326, ARID4A, ZNF704, SOX8, ZEB2, BCL11B, SOX2, DACH1, MNT, MEF2C, EGR2, NR4A2, NME2, ZBTB8B, CCDC88A, RARB, XBP1, MEF2D, PPARD, NR2E3, GABPB1, NR2F2, NEUROD1, JAZF1, NFIX, ZNF536, BHLHE40, NR4A1, NEUROD6, DACH2, ETV1, NFE2L3, CEBPD, ZFP36L2, BCL6, TCF4, SOX5, SUB1, ZNF276, MYT1L, ZNF511, BCLAF1, THAP5, TULP4, YY1, PMS1, CUX2, SMARCE1, ID1, RFX1, ATF1, NFIL3, SNAPC4, ZNF706, TCF7, SATB2, THRB, ATF4, CEBPE, ZNF622, TRERF1, NR3C2, NR4A3, KLF6, CSRNP3, SCRT1, FOXE1, ZNF644, TSC22D1, ZNF207, ZFX, MYNN, SRF, PROX1, POU1F1, MEIS2, ID2, TOX2, HLF, ZBTB43, TSHZ3, AEBP2, NEUROD2, BHLHE41, SMAD1, FOS, NR2F1, POU3F4, MAFB, SATB1, TFDP1, JARID2, SIM2
